Paper: PMC11178789
Gene lists read by software from the paper's tables and supplementary files (Rummagene). Names were converted to human gene symbols, whatever the organism studied; row order is not kept.

Column: 44321_2024_77_MOESM2_ESM.xlsx-Down_FC_0_5_padj_0_05-gene
Genes (1194): AAK1, ABCB1, ABHD17B, ABHD3, ABHD5, ACBD4, ACTG1, ACTN4, ADAMTSL1, ADAMTSL4, ADCY3, ADISSP, ADPGK, ADPRHL1, AFG2A, AGPAT4, AGPS, AIF1L, AIG1, AKT2, ALDH1A1, ALDH1B1, AMPD2, AMPH, ANKRD1, ANKRD13A, ANKRD2, ANKRD37, ANKRD9, ANLN, ANO2, ANP32B, ANXA3, ANXA5, AOX1, AP1AR, AP1M2, APBB2, API5, APLN, APOBEC3B, ARHGAP11A, ARHGAP19, ARHGAP40, ARHGEF2, ARHGEF5, ARID3B, ARID5B, ARMC10, ARNT2, ARPC5, ARRDC1, ASB1, ASB2, ASF1A, ASF1B, ASPM, ASRGL1, ATAD2, ATAD5, ATF2, ATF5, ATG2A, ATL2, ATOH8, ATP10D, ATP11C, ATP5MC1, ATP6V0A4, ATP6V0E1, ATPSCKMT, ATRNL1, AURKA, AURKB, AUTS2, AXIN2, B3GALT6, B4GALNT1, B4GALNT2, B4GALT4, B4GALT5, BAAT, BACE2, BAG4, BAK1, BARD1, BCAR3, BCL2L12, BDNF, BET1L, BICD2, BICDL1, BIRC2, BIRC5, BLM, BMPR2, BORA, BORCS8, BRCA1, BRCA2, BRI3BP, BRIP1, BUB1, BUB1B, BZW1, C18orf54, C1orf116, C1orf159, C21orf58, C2CD3, C4orf46, C6orf132, C9orf78, CABLES2, CACYBP, CADPS2, CALD1, CANX, CAP1, CAPRIN1, CARNMT1, CASKIN2, CASP2, CASQ1, CAST, CASZ1, CBL, CBX1, CBX2, CCDC146, CCDC18, CCDC34, CCDC80, CCDC85C, CCDC86, CCNA2, CCNB1, CCNB2, CCND3, CCNE2, CCNF, CCSAP, CCT7, CD164, CD24, CD276, CD81, CDC20, CDC23, CDC25A, CDC25C, CDC42SE2, CDC45, CDC6, CDC73, CDCA2, CDCA3, CDCA5, CDCA7, CDCA8, CDH17, CDH4, CDK1, CDK2, CDKN1C, CDKN3, CDT1, CDV3, CEBPA, CENPA, CENPE, CENPF, CENPI, CENPK, CENPM, CENPN, CENPO, CENPQ, CENPU, CENPW, CEP104, CEP15, CEP20, CEP55, CEP57L1, CEP78, CEP85, CERK, CFL2, CGAS, CHAF1A, CHAF1B, CHAMP1, CHERP, CHML, CHORDC1, CHPF, CHST9, CHTF18, CHUK, CIAO1, CINP, CIP2A, CIT, CKAP2, CKAP2L, CKAP4, CKS1B, CKS2, CLDN2, CLIC4, CLPTM1L, CLSPN, CMAS, CMTM3, CMTM7, CNN1, CNN2, CNOT10, CNOT9, COL12A1, COQ5, CORO7, CPAP, CPD, CPNE8, CPSF7, CRB3, CREB3L1, CREB3L2, CRISPLD2, CROT, CRY1, CRYBG2, CSK, CSRP2, CTDNEP1, CTDSP1, CTPS1, CTSC, CTSV, CTTN, CTTNBP2NL, CUTA, CYB5R3, CYB5R4, DAB2, DARS2, DBF4, DBF4B, DBR1, DBT, DCAF11, DCAF12L1, DCAF15, DCAF16, DDIAS, DEK, DENND10, DEPDC1, DEPDC1B, DERL3, DEXI, DHCR7, DHFR, DHX36, DHX37, DIAPH3, DLGAP5, DNA2, DNAJC30, DNAJC6, DNAJC9, DNM2, DNPEP, DOCK2, DONSON, DPM1, DPM2, DPP4, DPY19L4, DSCC1, DSEL, DTL, DUSP8, DUSP9, DUT, DYNLL2, DYSF, E2F2, E2F3, E2F5, E2F7, E2F8, EBP, ECH1, ECHS1, ECT2, EDEM3, EDIL3, EDN1, EFNB2, EHD2, EID2, EIF2B1, EIF2S3, EIF4G1, ELF3, ELF4, ELK1, ELK3, ELL2, EME1, EML4, EMSY, ENAH, ENC1, EPB41L3, EPHA2, EPHA4, EPOP, ERCC3, ERCC6L, ERFE, ERI1, ERI2, ERLIN1, ESCO2, ESPL1, ESYT1, ETS2, EXO1, EXOC5, EXTL3, EZH2, F2RL1, F3, FAAP24, FAM110A, FAM111B, FAM114A1, FAM120A, FAM124A, FAM20B, FANCA, FANCB, FANCC, FANCD2, FANCF, FANCG, FANCI, FBXO17, FBXO5, FECH, FEM1A, FEN1, FER, FGF1, FGFR1, FGFR2, FGFR3, FGFR4, FHDC1, FIGNL1, FIRRM, FKBP1A, FKBP5, FLOT1, FLRT3, FN3KRP, FNBP1L, FNDC3A, FOLR1, FOXJ2, FOXL1, FOXM1, FPGS, FPR1, FRMPD3, FSTL1, FTH1, FYRD1, G3BP1, G3BP2, GALNT1, GALNT10, GALNT14, GAS2L3, GCLM, GCNT1, GCNT2, GFM2, GGH, GINS1, GINS2, GINS3, GINS4, GJB4, GLCE, GLIPR1, GLIS3, GLO1, GLRA2, GLRX5, GMDS, GMNN, GNA11, GNB2, GNE, GNPDA1, GOLPH3, GOLT1B, GPAA1, GPAT3, GPAT4, GPC4, GPD2, GPKOW, GPRC5A, GPRIN1, GRB2, GREB1L, GRK2, GTF2A2, GTF2F1, GTPBP8, GTSE1, GULP1, H1-10, H2AX, H2AZ1, H6PD, HACD2, HACD3, HADHA, HADHB, HASPIN, HAT1, HAUS1, HAUS3, HAUS5, HAUS6, HELLS, HFE, HIP1R, HIPK3, HIRIP3, HJURP, HMGB1, HMGB2, HMGB3, HMGN2, HMMR, HNRNPA0, HNRNPH3, HNRNPR, HROB, HS2ST1, HS6ST1, HSPA1A, HSPA1B, HSPB8, HSPH1, HYAL2, ICAM3, ID1, ID2, ID3, IDH1, IFFO2, IFRD2, IGDCC4, IGSF8, IL11, IL1R1, IL1R2, ILDR2, INAFM2, INCENP, INHBB, IQGAP3, IRS2, ITGA3, ITGB1, ITK, ITPRIP, IVL, JADE3, JMJD8, JPT2, JRKL, KALRN, KCTD10, KCTD12, KCTD18, KCTD5, KIAA0513, KIAA1549, KIF11, KIF14, KIF15, KIF18A, KIF18B, KIF20A, KIF20B, KIF21B, KIF22, KIF2C, KIF4A, KIFC1, KITLG, KLF11, KLHDC7A, KLHL23, KLHL30, KLHL8, KMT5B, KNL1, KNSTRN, KNTC1, KPNA2, KREMEN1, KRT81, L1CAM, LACTB2, LARS2, LASP1, LCP1, LEPROT, LIG3, LMAN1, LMCD1, LMNB1, LMO4, LMO7, LNPK, LPAR1, LPP, LRP3, LRR1, LRRC37A3, LRRC8B, LRRC8C, LRRFIP1, LRRN4, LSM2, LSM3, LSM4, LTB, LYPD6, LZTS1, M6PR, MACROH2A1, MAD2L1, MAGEF1, MAGOHB, MAL2, MANF, MAP1B, MAP3K21, MAP3K7CL, MAPK9, MAPKAPK2, MASTL, MATN2, MBD3, MCM10, MCM2, MCM4, MCM7, MCM8, MDC1, MDFIC, MELK, MEN1, METRNL, METTL16, MEX3D, MFAP5, MGAT2, MIA2, MIEF1, MIEF2, MINPP1, MIS18A, MIS18BP1, MKI67, MKRN1, MLEC, MLH1, MMP15, MMP24, MMS22L, MND1, MNS1, MOB1A, MON1B, MOXD1, MPC2, MPHOSPH9, MPP1, MRAS, MRE11, MROH6, MRPL37, MRPL49, MRPS23, MSANTD4, MSRB1, MTBP, MTFR2, MTSS2, MVK, MYBL2, MYL9, NAA15, NAA50, NABP1, NACC1, NADK2, NAF1, NARS2, NASP, NCAPD2, NCAPD3, NCAPG, NCAPG2, NCAPH, NDC1, NDC80, NDE1, NDFIP1, NDUFB7, NEDD1, NEDD9, NEIL3, NEK2, NEMP1, NETO2, NEU1, NEXN, NFATC3, NHSL3, NIPAL3, NKAP, NLRX1, NME6, NNMT, NOD1, NPC2, NPPB, NPTX2, NR2F2, NRAS, NRGN, NSUN2, NT5DC2, NT5DC3, NTM, NTNG1, NUAK2, NUCB2, NUDT1, NUDT11, NUDT5, NUF2, NUP107, NUP155, NUP188, NUP205, NUP43, NUP62, NVL, NXN, OIP5, ORC1, ORC6, OSBPL2, OSMR, P3H1, PABIR2, PACSIN3, PAFAH2, PAK1, PAK2, PALM, PAPSS2, PARP16, PASK, PAXIP1, PBK, PCLAF, PDE11A, PDGFRB, PDHX, PDLIM5, PDPR, PDRG1, PDZK1, PECR, PERP, PEX19, PFKFB3, PHACTR4, PIF1, PIGC, PIGK, PIGS, PIGU, PIGW, PIGZ, PIK3C2A, PIM1, PIMREG, PIP4K2C, PITRM1, PKHD1, PKMYT1, PKN3, PKP2, PLA2G15, PLAGL2, PLCD3, PLEK2, PLEKHG2, PLK1, PLK4, PLPP1, PLPP6, PLS1, PML, PMP22, PNPLA3, POGLUT3, POLA1, POLA2, POLD3, POLE, POLE2, POLE4, POLQ, POLR2C, POP5, PORCN, POU5F1, PPIH, PPM1D, PPME1, PPP1R13L, PPP2R2A, PPP2R3A, PPP6R3, PRIM2, PRKAA2, PRKAG2, PRKN, PRMT3, PROSER1, PRPS1, PRPS2, PRR11, PRR5L, PRRC2B, PRXL2C, PSAT1, PSG1, PSG3, PSG5, PSKH1, PSMB5, PSMC3IP, PSMD14, PSPC1, PSRC1, PTER, PTMA, PTTG1, PTTG1IP, PXDNL, PYCR1, QSER1, RAB9B, RABEP2, RABIF, RAC1, RACGAP1, RAD18, RAD51AP1, RAD54L, RAD54L2, RAF1, RALY, RANBP1, RANGAP1, RAP1GAP, RASD2, RASSF1, RASSF3, RAVER1, RB1, RBBP5, RBM47, RBMS2, RCOR1, RECQL4, REEP4, RFC2, RFC3, RFC4, RFC5, RFLNB, RFWD3, RHNO1, RHOA, RHOBTB2, RHOBTB3, RILPL2, RIMS2, RIN2, RIPK4, RIPOR1, RMI1, RMI2, RNASEH2A, RNF10, RNF14, RNF141, RNF144A, RNF182, RNF26, RNF38, RNPEPL1, ROR2, RPL22L1, RPP25L, RPS14, RRAS, RRM1, RRM2, RRP1B, RRP36, RRS1, RTL3, RTN4R, RTTN, S100A2, S1PR3, SAA1, SACK1D, SAMD11, SASS6, SAV1, SCAMP2, SCARA3, SCARB2, SCD5, SCN8A, SCO1, SCRN2, SDAD1, SDC4, SDHD, SELENON, SEMA5A, SEMA6A, SEMA7A, SEPTIN8, SERINC2, SERINC5, SERTAD2, SERTAD4, SF3B3, SF3B4, SF3B5, SGO1, SGO2, SGPL1, SH2D4A, SH3GLB1, SH3TC2, SHCBP1, SHMT2, SHPK, SIDT2, SIK2, SIVA1, SKA1, SKA2, SKA3, SKP2, SLC10A3, SLC12A2, SLC16A1, SLC16A12, SLC16A13, SLC17A5, SLC20A2, SLC23A2, SLC24A3, SLC25A23, SLC25A38, SLC25A44, SLC25A5, SLC2A1, SLC35A4, SLC35C1, SLC35F3, SLC35G1, SLC36A4, SLC37A4, SLC38A12, SLC3A2, SLC41A1, SLC44A3, SLC45A3, SLC61A1, SLC66A2, SLC7A1, SLC7A5, SLC8B1, SLCO4C1, SLF1, SMAGP, SMARCE1, SMC2, SMC4, SMCO4, SMG5, SMO, SMOX, SMTN, SNAI1, SNAI2, SNRPA1, SNRPB, SNTA1, SNTB2, SNX17, SNX25, SNX3, SNX5, SOCS2, SOWAHD, SPAG1, SPAG5, SPC24, SPC25, SPDL1, SPECC1L, SPIN4, SPMIP4, SPPL2A, SPPL3, SPRING1, SPTLC2, SPTSSA, SRI, SRM, SRPK1, SRPX2, SRSF3, ST3GAL1, ST7, STAM2, STARD3, STEAP3, STIL, STIMATE, STK17B, STK24, STK38, STMN1, STRADB, STX2, STYXL1, SUMO3, SUV39H1, SWAP70, SYCP2, SYF2, SYNC, SYNE2, SYNJ2, SYT13, SYT16, TACC1, TACC3, TAF5L, TAF9B, TAGLN, TAGLN2, TAGLN3, TAP1, TARDBP, TASOR2, TATDN2, TAX1BP3, TBC1D5, TBCD, TBX18, TCEA1, TCF19, TCFL5, TCOF1, TEAD1, TEAD2, TEAD3, TEDC1, TEDC2, TENM2, TEX264, TEX30, TFAP2C, TFCP2, TFDP1, TGFBR1, THRB, TIA1, TIAM2, TICRR, TIMELESS, TIMM21, TIMM22, TK1, TLCD3A, TLCD4, TLL2, TLN1, TMED8, TMEM109, TMEM139, TMEM158, TMEM184B, TMEM192, TMEM200B, TMEM201, TMEM237, TMEM45A, TMEM52B, TMEM80, TMEM86A, TMEM97, TMEM9B, TMPO, TMSB4X, TMTC4, TMUB2, TNFAIP6, TNFRSF19, TNFRSF21, TNPO1, TOM1L1, TOMM34, TONSL, TOP2A, TOPBP1, TOR2A, TP53I11, TPD52L1, TPM4, TPX2, TRA2B, TRAIP, TRAM1, TRIB3, TRIM14, TRIM59, TRIM6, TRIP12, TRIP13, TRNP1, TROAP, TRPM2, TSEN15, TSKU, TSPAN13, TSPAN2, TSPYL1, TSPYL4, TTF2, TTK, TTLL4, TUBA1B, TUBB, TUBB2A, TUBB4B, TUBGCP3, TUG1, TUSC1, UBE2A, UBE2B, UBE2C, UBE2Q2, UBE2S, UBE2T, UBIAD1, UBXN4, UCN2, UCP2, UGT1A6, UGT2A3, UHMK1, UHRF1, ULBP3, ULK4, UNC13B, USB1, USP1, USP13, USP22, USP28, USP38, USP40, VAMP3, VAMP5, VANGL1, VARS2, VASP, VAV3, VKORC1L1, VOPP1, VRK1, VSTM1, VSTM4, WASF2, WDHD1, WDR5, WDR62, WDR7, WDR76, WDR77, WDR82, WEE1, WFS1, WNT5A, WRAP53, WTIP, WWC2, XPO1, XPO5, XRCC2, XRCC3, XXYLT1, YAP1, YES1, YKT6, YWHAH, YWHAZ, ZBED2, ZBED3, ZBTB2, ZDHHC23, ZDHHC7, ZFP91, ZFTA, ZNF101, ZNF106, ZNF114, ZNF124, ZNF14, ZNF140, ZNF215, ZNF22, ZNF250, ZNF268, ZNF275, ZNF358, ZNF395, ZNF41, ZNF440, ZNF45, ZNF473, ZNF486, ZNF492, ZNF544, ZNF559, ZNF562, ZNF569, ZNF583, ZNF611, ZNF619, ZNF670, ZNF700, ZNF71, ZNF714, ZNF74, ZNF772, ZNF823, ZNF85, ZNF879, ZNF93, ZWILCH, ZWINT, ZXDB

Column: 44321_2024_77_MOESM2_ESM.xlsx-Up_FC_0_5_padj_0_05-gene
Genes (886): AASS, ABAT, ABCA1, ABCA12, ABCA3, ABCC10, ABCC5, ABHD4, ABTB1, ABTB2, ACAD10, ACP2, ACP5, ACSF3, ACSL1, ACVR2B, ACVRL1, ADAM19, ADAM8, ADAMTS1, ADAMTS10, ADAMTS13, ADAMTS14, ADAMTS15, ADAMTS7, ADGRB2, ADGRE5, AFF3, AFMID, AGL, AGTRAP, AHDC1, AHNAK2, AKAP6, ALDH1A3, ALDH3A2, AMPD3, ANGPTL4, ANK2, ANKFY1, ANKRD29, ANKRD46, AP1S1, APBB3, APH1B, APLP2, ARHGAP18, ARHGAP22, ARHGEF10L, ARHGEF37, ARID3A, ARL4C, ARL6IP5, ARMC9, ARRB1, ARRB2, ARSD, ARSJ, ARVCF, ASS1, ATF3, ATG14, ATG16L2, ATG7, ATOSB, ATOX1, ATP13A2, ATP6AP1, ATP6V0E2, ATP6V1G1, ATP7A, ATRN, ATXN1, B2M, B3GAT3, B4GALT7, BASP1, BBC3, BCAT2, BCL6, BDH1, BDH2, BIRC3, BMAL1, BMF, BMP1, BNC2, BPHL, BRWD1, BTBD19, BTG2, BTN2A2, BTN3A1, BTN3A2, BTN3A3, C12orf57, C1R, C1S, C3, C3AR1, C3orf62, C5AR1, C8orf58, CA12, CACNB3, CALCOCO1, CAMK1D, CAPG, CAPN5, CARD19, CASP4, CBLN3, CBX7, CC2D1B, CC2D2A, CCDC159, CCDC191, CCDC24, CCDC28B, CCDC57, CCDC71L, CCL28, CCM2L, CCND1, CD163L1, CD22, CD320, CD70, CD74, CDH24, CEACAM1, CEACAM19, CEBPB, CELSR3, CERS4, CFAP263, CFAP96, CGN, CGNL1, CHD9, CHN1, CHRNB1, CHST2, CIRBP, CKB, CLBA1, CLDN1, CLIP2, CLIP3, CLIP4, CLN8, CLSTN2, CLU, CNOT12, CNTNAP1, COL5A1, COL6A1, COL6A2, COMMD5, COQ8A, COXFA4L2, CPEB4, CPQ, CRTC1, CST3, CSTB, CTSA, CTSB, CTSD, CTSK, CTXN1, CUEDC2, CUX1, CXCL1, CXCL2, CXCL3, CXCL5, CXCL6, CXCL8, CYB561D1, CYBA, CYFIP2, CYP4V2, CYSTM1, CYTH1, CYTH4, DAB2IP, DACT1, DALRD3, DCBLD1, DCBLD2, DDB2, DDR1, DDX60, DEAF1, DECR2, DENND1C, DENND6B, DGKH, DHRS3, DHX58, DISP1, DIXDC1, DLG4, DMD, DNAAF5, DNAH17, DNAH5, DNAJC18, DNMT3B, DOCK11, DOCK4, DOCK6, DOCK8, DPY19L1, DRAXIN, DSTYK, DTX4, DUSP5, DUSP6, DYNC2H1, DYRK1B, EBI3, EEIG1, EGLN3, EGR1, EHBP1L1, EIF4B, ELOVL6, EME2, EML3, ENG, ENO3, ENPP3, ENTPD5, EPB41L1, EPHX2, EPOR, ERMARD, ETFB, ETV1, ETV5, EVA1B, EXD2, EXD3, EXOC4, EXOSC4, EXTL2, EZH1, F2R, F2RL2, FADS2, FAH, FAM149B1, FAM168A, FAM171A1, FAM174C, FAM3C, FAS, FAT4, FBXL19, FBXW9, FDFT1, FDXR, FERMT3, FHIP2A, FHL3, FHOD3, FIBCD1, FILIP1L, FKBP10, FMNL3, FNDC3B, FNIP2, FRMD4A, FRMD5, FRS2, FUT4, FYN, GAA, GALNT7, GASK1B, GBP2, GCAT, GDE1, GDF11, GDPD5, GEMIN8, GGN, GGT1, GGT7, GLIS2, GNAI2, GNG4, GNPTG, GNS, GOLGA1, GOLGA7B, GOLM2, GOLT1A, GPANK1, GPNMB, GPR107, GPR108, GPR137B, GPR183, GPR39, GPRC5C, GPSM3, GPX4, GREB1, GRIN2A, GRK5, GUCY1A1, GUK1, GXYLT1, GYPC, HAS3, HDAC5, HECTD3, HEXA, HEXD, HIVEP3, HK3, HLA-A, HLA-B, HLA-DPA1, HLA-DRB1, HLA-E, HMGA1, HMGA2, HMGCL, HMGCR, HMGCS1, HNMT, HNRNPLL, HOMER3, HOOK2, HOXA1, HPS1, HPS4, HSD11B1L, HTRA1, HYAL3, ICAM1, IDUA, IFI16, IFI27L2, IFI44, IFI44L, IFI6, IFIH1, IFIT1, IFIT2, IFIT3, IFITM1, IFITM3, IFT140, IGF2BP3, IGF2R, IGFBP7, IL18, IL1B, IL27RA, IL6R, IL6ST, IL7R, IMPACT, INHBA, INHBE, IRAK2, IRF7, ISCU, ISG15, ITGA2, ITGA5, ITGAM, ITGAV, ITGAX, ITGB7, ITGB8, JAG1, JAK1, JAK3, JARID2, JOSD2, JUNB, JUP, KANK2, KCNN4, KCTD1, KDM2A, KDM5B, KDM7A, KHNYN, KIAA0319L, KIAA1671, KIF3C, KIFC2, KIRREL3, KLC4, KLF3, KLF4, KLHL20, KLHL24, KLHL28, KLHL29, KPNA5, KRT7, LACC1, LAMA3, LAMA5, LAMB1, LAMTOR2, LAPTM5, LAT2, LBHD1, LDB1, LIPA, LIPH, LMBR1L, LMF1, LMLN, LMNTD2, LONRF1, LOX, LOXL4, LPAR2, LRP10, LRRC8E, LRSAM1, LSS, LTBP2, LTBP3, LTBP4, LYPD1, LYPLA2, LYST, MACC1, MAFB, MAN1B1, MANBA, MAP3K12, MAP3K2, MAP4K4, MAPK13, MAPKAPK3, MARCHF3, MAST3, MCRIP1, MCRIP2, MEF2A, MEGF8, MEGF9, MET, METRN, MEX3A, MFAP3, MFNG, MFSD6, MIA3, MIMS2, MINDY2, MINK1, MKNK2, MMP1, MMP10, MMP19, MMP9, MOAP1, MORN4, MPG, MPP4, MPV17, MSC, MSMO1, MST1, MTHFR, MTMR11, MTSS1, MTURN, MVD, MX1, MXD1, MXRA8, MYD88, MYL5, MYLK2, MYO1D, MYO1F, MYOM3, MZF1, NAB1, NADSYN1, NALF1, NAPEPLD, NAV3, NBDY, NBR1, NCDN, NCEH1, NCR3LG1, NDUFAF8, NDUFB10, NECAP2, NEFL, NFKB2, NFKBIE, NFKBIL1, NICN1, NID1, NKIRAS2, NLRP1, NME3, NOL4L, NOP53, NOTCH2, NPC1, NR1H3, NR4A2, NREP, NRIP1, NRN1, NRP1, NRP2, NSMCE1, NT5E, NTHL1, NUDT14, NUDT16L1, OBSCN, OCEL1, OLFML2B, ORAI2, ORAI3, OSCAR, OSTM1, OXCT1, P2RX4, P3H2, P3H4, PABPC1L, PAG1, PAN2, PAPLN, PARD6A, PARP10, PBX2, PBXIP1, PCGF2, PCNX2, PCSK1N, PCYOX1L, PDCD4, PDE4D, PDE4DIP, PDGFA, PDK2, PDP1, PEX10, PFKL, PGM2L1, PGPEP1, PHF1, PHF21A, PHLDA3, PHPT1, PIK3AP1, PIK3IP1, PIK3R1, PILRA, PINLYP, PKD2, PLA2G4C, PLA2G6, PLAG1, PLAT, PLAU, PLD2, PLEKHA1, PLEKHB2, PLIN2, PLK3, PLXNB1, PLXNB3, PLXNC1, PLXND1, PMM1, PMVK, PNPLA6, PNPLA8, PNRC1, PNRC2, POGLUT2, POLD4, POLR3A, PPFIBP2, PPM1F, PPP1R18, PPT2, PRDX5, PREX1, PREX2, PRKAR1B, PSAP, PTGES, PTPRB, PTPRG, PTPRJ, PTPRK, PTPRM, PTX3, QRICH2, QTMAN, RAB11FIP2, RAB20, RAB3D, RASSF4, RDH10, RECK, REV3L, RFTN1, RFX3, RGL1, RGL2, RGMB, RGS12, RGS17, RGS20, RGS4, RHBDF1, RHPN1, RIMKLA, RINL, RIT1, RNF128, RNF149, RNF19B, RNF44, RPLP0, RPRD1A, RPS12, RPS28, RPS6KC1, RPUSD4, RRAD, RRAGD, RSAD2, RTL5, S100A16, S100A6, SACS, SAMD5, SAMD9, SAMD9L, SAMTOR, SAT1, SCD, SCG2, SCG5, SCML2, SCPEP1, SEC31B, SEMA3A, SEMA3B, SEMA3C, SEMA3F, SEMA4D, SERINC3, SERPINB2, SESN1, SETD7, SEZ6L2, SFXN3, SGSM2, SH3BP5, SH3PXD2A, SHANK1, SHC1, SHFL, SHISA2, SIGIRR, SIGLEC15, SIRAL1, SKAP1, SLC11A1, SLC12A8, SLC15A3, SLC25A29, SLC25A37, SLC25A45, SLC26A11, SLC27A1, SLC2A3, SLC30A1, SLC35D2, SLC35E2B, SLC35F5, SLC38A9, SLC39A10, SLC4A7, SLC50A1, SLC67A1, SLC8A1, SLFN5, SLITRK5, SMAD7, SMIM14, SMIM29, SMIM3, SMPD1, SMYD3, SNCG, SNX29, SNX9, SOCS3, SOD2, SORL1, SORT1, SP140, SPAG4, SPARC, SPOCK2, SPRED3, SPRY2, SPRYD3, SPTBN1, SPTBN2, SQLE, SQOR, SRGAP1, SSC5D, ST6GALNAC4, STAP2, STARD10, STARD13, STAT1, STC1, STING1, STK38L, STN1, SULT1C4, SUSD1, SVIL, SWI5, SYNE1, SYNGAP1, SYNGR2, TATDN3, TBC1D17, TBC1D2, TBC1D7, TCEA2, TCEA3, TCF4, TCN2, TCP11L1, TECPR1, TECPR2, TEF, TET3, TFAP2A, TFB1M, TFPI2, TGFBR3, TGM2, TGM5, THAP6, THAP8, THBS3, TIGAR, TIMM8B, TKFC, TLCD1, TLE4, TLE6, TLL1, TM7SF2, TMC8, TMCC1, TMEM102, TMEM132A, TMEM135, TMEM140, TMEM144, TMEM178B, TMEM255B, TMEM47, TMEM53, TMOD2, TNFAIP3, TNFRSF10A, TNFRSF10B, TNFRSF10D, TNIK, TNRC6B, TNRC6C, TNS3, TOMM7, TP53I3, TP53INP2, TPK1, TPRG1L, TRAF1, TRANK1, TRERF1, TRIAP1, TRIB1, TRIM22, TRIM23, TRIM32, TRIM46, TRIM55, TRIM66, TRIM8, TRIM9, TRIOBP, TRPT1, TRPV2, TSC1, TSC22D3, TSPAN10, TSPAN31, TTC28, TTLL1, TTLL3, TUBA1A, TUBG2, TUBGCP2, TVP23B, TXNIP, UBE2E2, UBE2L6, UBE2O, ULK1, ULK3, UNC93B1, UXS1, VAMP2, VASN, VDR, VEGFB, VGLL4, VLDLR, VPS13C, VPS35L, VPS37C, VPS9D1, VSIR, VWCE, WARS1, WDR18, WDR45, WDR54, WHR1, WHRN, WIPF1, WSCD1, WWTR1, YBX3, YPEL3, ZBTB17, ZBTB37, ZBTB5, ZBTB7B, ZBTB7C, ZC3H10, ZCCHC14, ZDHHC11, ZEB2, ZFHX3, ZFP36, ZFYVE28, ZHX2, ZMAT3, ZMYM2, ZNF25, ZNF333, ZNF397, ZNF462, ZNF503, ZNF581, ZNF608, ZNF843, ZP3, ZSWIM4
